Paper: PMC3610214 (part 2 of 4)
Source: Rummagene, which extracts columns of genes from supplementary tables. Genes are given as human symbols even where the study used another organism, and not in the table's order.

Column: 2044-5040-3-3-S6.xls-Supplementary_Table_6-Unnamed_1
Genes (2207): CAMK2B, U2AF2, COL12A1, DDX41, MYH10, ST7, BCL3, FASTK, HERC1, PFKM, SIRT1, HSPB1, CNTFR, EIF4G2, UGP2, PGAP1, CDC6, KCNMA1, CWC25, KPNA3, LIG3, UBR4, MAP7D1, ADCYAP1, CITED1, LIMS1, PPP1R16A, ZBTB1, EPHA3, AXIN1, THOC2, FHL2, UBE2D2, ACTN4, SNX17, ADPGK, PLCG1, CFL1, PIM2, CHAF1B, TRIP10, IQGAP1, FLNC, SCLT1, POLR2E, H3-4, PARVB, RBBP7, PARD3, CKB, STUB1, ANAPC4, MEN1, PVR, MYO1C, H3-3A, UBE2V2, VBP1, GLI3, RB1, SREBF1, CBX2, RPL11, NCOA6, ZNF23, IL4R, RTN3, FCRL3, SPTA1, LSM4, HPCAL1, ARMC6, CCDC59, UNC13D, PIK3R3, UNC5B, PRX, POLR2D, SAMHD1, APOE, STAC, COL4A5, UBE2W, GATA3, ACTB, DDX17, RFC2, MRTO4, CACNA1H, PPP2R2D, TAF5L, ENO3, UFD1, KIAA1549L, MVP, PDCD6IP, CLU, MOB4, SARS2, RPS20, FKBP1A, HEATR1, MAPK13, KRT10, SPRR2A, EPHB3, FYCO1, KRT15, PPP1R14A, CSK, DCTN1, AMOTL1, BTK, EPS15, CDC73, TAB1, PPL, SERPINA3, INSR, LSM6, TAF6L, SOS1, MDC1, ATP6V0D1, EID1, ADM, TSC22D3, GSTP1, SNTB2, JUP, EWSR1, ZNF804A, H4C9, MRFAP1L1, ZMIZ2, DAXX, VIP, LAMC2, LAMTOR5, CASP8, RAD17, MOK, WNK2, MPL, MAP3K1, GTF3C3, TAF10, MRGBP, PTGDS, PRKAA1, ZNF326, HMGB2, GRB14, HNF4A, TNIP3, JAM2, ANK2, FBXW11, HDAC7, HMGA2, DPY30, COL7A1, RNF213, GAST, GAB2, ARCN1, TIMM50, RASGRP3, ADAM12, FIBP, MAGI1, ACOT7, POLR2F, USP49, GMEB2, MTBP, FGFR1, NEO1, UQCC3, BCL2, PECAM1, DARS2, PRKN, GTF2E2, RBBP6, UBQLN1, CEP126, PSMB9, PRKCB, NUP188, CDH1, NRBP1, ARHGAP32, NXPH3, RPL36A, EDN1, ITSN2, PRKCZ, ENTPD6, PLEKHA4, PPARG, CNN1, ARHGAP17, CCT4, PRKDC, MRPS33, PIK3CB, PCGF6, PJA1, SIGLEC12, AURKB, RBP4, RASSF1, CBL, UNC45A, CLCN3, LAS1L, EXOSC10, CXCL12, OPTN, WDR20, TRADD, HDLBP, SMTN, DNAJA2, RPL34, TMOD4, DLG3, PCDHA12, BNIP2, SKIL, RPL37A, SLC9A2, SSPN, PRPF40A, CRYAB, WWC3, WASHC2C, CHRM3, IRS4, G3BP2, GABARAPL2, H2BC21, ERBIN, RBBP8, SGCG, RPL23, BUB1, TRIM41, PSMB3, NCOR2, NF2, MPP7, RELA, UBC, HNRNPU, LRP2, SH3GL2, INSC, ING3, DNAAF4, TRAF2, FNDC3B, KRT8, UNC119, S100A2, MRM3, MED13L, UBE2K, HSPB8, PLAT, PEX5, ATP5IF1, UBAP2L, SLAMF1, TENT5B, UST, GAB3, STMN1, BMX, CD33, USP11, RADIL, RGS20, PALM2AKAP2, RAB8B, BDKRB2, FEZ1, TTN, UCHL1, ERBB3, USP32, GRIP2, CAST, PSMA7, GTF2F1, USP33, GBA1, ZBTB9, BMPR2, RFC3, LYZ, POMGNT1, PRKCH, RPS27A, KIDINS220, MRFAP1, VPS16, SHB, CAV1, NOS1, RPP38, S100A1, CIRBP, USP19, NEDD4L, CACNA1D, SATB2, ATP5F1D, PIM3, NFKBIA, SRSF11, RIN3, SGK1, DAG1, CCDC186, ATP5PF, SH3GLB1, EEF1A2, YWHAZ, CTBP1, SP3, SLC25A6, APBB1, DLGAP2, PLCB1, MYBPC2, RPS16, PCDHA11, PSMD10, RAB11B, UNK, ABL2, ZFHX3, PHYHIPL, CLSTN1, STK24, VAV1, MDM2, IRS1, YBEY, NCOA2, AGO1, SNTA1, RPL12, CTTNBP2, KAT5, PPP6R2, PCDHA5, SHC1, MED15, MSH6, CACNA1E, SORBS1, STAT5B, RAD23A, FOXO4, GCN1, EP400, PKD1, ARF1, EFEMP2, SF3B1, PRB3, EP300, MAP2, RYR1, SUMO2, KHDRBS1, APP, CCDC106, EIF4ENIF1, ELAC2, EMSY, MAPRE2, MED6, AKTIP, SIN3A, CYP4B1, SUMO1, NEK7, HLTF, TRIO, OLFML3, RNF5, MYCBP, AP2S1, MEA1, TNN, CFTR, S100A4, YWHAG, EPS8L1, PRRC2B, MRPS16, FOS, SMARCC1, CCKBR, HSPA6, CPAP, COPS6, LIMA1, HSFX1, POLE, NKRF, RPS6KB2, WDR5, GABRB1, TRIP4, SLC4A7, PPM1D, HK2, FHIP1B, SMAD9, PELP1, NDC1, ZNHIT6, PDXDC1, CA11, ACTR3, SREK1, ADCY6, POM121, CCAR1, PDGFRA, ZNF488, USP21, POLR3D, RAPGEF2, PSMB7, C1orf94, H2AC20, BAG6, PYHIN1, PARD6A, DPP3, KCTD13, NUP153, FAT4, PALLD, BRD3, LRP12, TUBB6, UBA5, CD6, ABL1, FCGR2B, CTNNA1, RBL1, GNL3, MX1, RPAP1, HIRA, HNRNPD, KIT, UBE2D4, ATXN10, DNAJC5, C3, LPXN, SYNM, PACSIN2, AP2A1, KTN1, LRSAM1, MAPT, MARCHF5, MYOZ1, PPP1R12B, GP9, SIGLEC7, TMEM87A, KXD1, PROM1, ZBTB17, GOPC, TCEANC, HDAC5, MLH1, ALMS1, MSN, IKBKG, CIAO2B, TAF12, PRKAA2, MAX, GABARAP, TTC19, PCDHA6, RTL8A, CSNK1A1, PIK3CA, COP1, VSTM2L, RGL2, CREB1, EIF2AK2, PLCB3, SIX5, TSSK6, HCFC2, DNASE1, UBE2J1, C1orf174, SKIC2, MDM4, RPL32, SNAI1, CDHR2, PYGM, MED10, MORF4L1, CUL1, AKAP6, HMGB1, TIMP4, COL18A1, KRT9, GTF2I, CD84, EGF, TNIP1, GABARAPL1, STAC2, FCGR3A, SLC34A1, MMP25, CDON, SLC9A5, ESR2, MEF2A, CTSD, CHAT, KLHL5, DYNLL2, SNIP1, MSR1, PTPN6, PPP1R13B, PLK1, LRIF1, SYNCRIP, TPX2, IFT54, SWAP70, TUBB2B, WNK1, FLT4, PSMC3, REST, MYL11, PSMC6, NONO, NIPSNAP1, GSPT1, EFS, MYL6, MBIP, PTPN14, REPS1, HDAC2, TGFB1, TUBB2A, GPRASP1, CNTNAP1, TP53BP2, ZHX1, MYH3, BAG4, CXXC1, CRELD1, GPBP1, NUP205, PCDHA3, ELK3, GPR37, NUBP2, AKAP9, CMBL, BTG3, CDH5, SLF2, SMARCE1, SNX3, CLIP4, TMSB4X, SOCS1, MST1R, SFXN1, PSMB4, URB2, FANCI, GFI1, CAT, SH3BP1, SNAP23, STK4, SUPT16H, OPN1LW, PRKAR1B, ACTA2, GC, RINT1, PRP4K, TUBB, RPL29, MAGEA11, PSMB6, TIMP1, NPPC, SPTBN1, SH3BP5L, AJAP1, HSPB3, CBX4, PLS3, MYH2, ST13, BACE1, KCNMB1, ZNG1B, ERH, VAV2, NUP133, NUCLEOLIN, BAX, NHERF2, PDIA2, MED11, EGFR, ARRB1, SUPT20H, CALCOCO2, MAP4K1, RUVBL2, BTLA, TNFAIP1, USP8, MED19, MMS22L, ATM, PIAS2, THBS2, MED27, CDC26, BANP, MED28, SGCA, PTPRD, EMD, DDX5, DNM1, XPO5, GAK, TRIM7, LDB1, XPO7, SLC25A4, TP53BP1, NFKB1, YAP1, FCGRT, TRAF1, PACSIN3, BCOR, CUBN, PITPNA, HOOK2, TSNAX, POLR2I, NRAP, PIAS4, MMS19, RRM2B, IRF2, H2AX, MCM7, KANSL1, ITGAV, MEP1B, SIT1, FHL1, SACS, LRPPRC, HSP90AB1, NOTCH1, MEPE, TNFRSF1A, STEAP3, REPS2, STRN4, RRP12, STAT6, HDAC3, TOMM70, USP7, CLDN1, TNS3, SMC2, SNRPF, TUBA3C, NFASC, DHFR, FLT1, RPS8, AHSA1, LSM14B, PATJ, DSP, ANKHD1, RBP1, ARVCF, MYOZ3, SLX4, RIOX2, CIP2A, WBP11, BYSL, KDR, EBNA1BP2, ELF3, LY9, CHMP2B, PEBP1, WEE1, COPS5, CST3, RNF167, BEGAIN, CAMK2A, NSMAF, RUVBL1, STAT3, ATP6V1H, MAPK14, TGOLN2, TNF, VAMP7, EXOC7, CEACAM1, THBS1, SAR1A, HSPA4, TNRC6B, GNA12, CRYBB2, GH1, TCERG1, ANKRD23, KRT17, RFXANK, NFKBIE, CRB1, UBE2Z, ALOX12B, ATF7IP, HNRNPH3, DOCK5, ATXN2, HSPA1L, SUV39H2, PTP4A3, MSH2, DCTN3, ANKRD1, PTPRS, RBM48, TTR, TFAP2B, KHSRP, BCL2L1, SLC5A1, GEMIN4, MTCL2, PLEC, CENPU, MYBPC3, ANXA2, MAP3K5, EPOR, ITGB1BP2, STAG2, MYO1B, SEC63, ESR1, MED16, TIE1, NR1I2, RPS11, COMMD1, PRKG1, JPH2, SET, BRD10, SSR4, NECAB2, ADORA2A, GIGYF2, TUBA1A, COXFA4L2, UBE2E2, UBE2N, PILRB, PCGF1, TADA3, DZIP3, ADAP1, ARL1, SSX2, BAG1, PSME3, MYBPC1, TREML1, NFKBIZ, TAB2, ABCB1, DCK, CCDC85B, CEP57, ID4, ANKRD2, EZH2, VIM, XPO1, ROCK1, USHBP1, USP54, NUCKS1, TIMP3, OTX2, FER, CELSR2, DDX20, MED23, GATA4, IL34, NEDD9, SHBG, HNRNPL, TSC1, BIRC6, MED26, YWHAH, POLR2C, AMOT, ASS1, RYR2, PIAS3, ID3, MCM3, MED18, CBLB, INTS3, CACNA1S, GAD2, RPN2, PDPK1, F11R, HNRNPC, PDGFRB, TWF2, SRC, SF3A2, KMT2A, CDC16, GSN, VPS18, YES1, ATN1, SIAH2, DYNLL1, CALM1, ARID5A, TBC1D4, HTT, POMT1, PTPRA, TMOD1, EEF1A1, TJP1, IPO8, RXRA, MTPN, BIN1, S100A6, TFCP2, POLR2J, TNFSF11, SAP18, MYPN, SCD, DOK5, BEX4, TMEM53, PARD6B, BLOC1S6, PCDHA2, COIL, UPF2, ERCC6, NECTIN1, SMC5, MLIP, PSMB2, TIMP2, NOP2, MROH2A, LRRC7, DYNLRB1, MAP1LC3A, LPAR2, FDPS, CD1B, ANAPC2, TMBIM4, LCN2, OGFOD2, MED8, NIPSNAP2, WDFY3, MRPS26, NCK1, DMWD, CSNK2A2, IGF2BP3, SUPT3H, SHANK2, PDCD11, CDH3, FCGR3B, PLEKHA6, NUDT9, PON1, PRDX1, GHR, SUGP2, METTL17, ALOX12, MAP1LC3B, TOR1AIP1, DPPA4, CDK1, FAM171A1, ATP1A3, EHD4, BAZ1B, FBP1, RARA, RPL18A, KPNA4, ANAPC11, EPHB6, MTMR14, MYL12A, KIR2DL1, PLEKHA5, DISC1, SLC12A6, DKKL1, CASP7, CBX8, TRIM28, MMP14, DOCK9, PDLIM1, AMFR, S100B, FBXW8, ERBB2, CCDC136, SF1, MET, OPA1, EFTUD2, STAM, NR4A1, SNAPIN, HSP90B1, SVIL, STAT5A, ARHGAP1, DNAAF5, HNRNPA3, HECTD1, HSPG2, FCHSD1, HNRNPM, IL2RA, NABP2, FRS3, PINX1, ANXA1, PHB1, USP12, TTC27, ZNF766, ZSCAN1, R3HDM1, NME3, TSC22D4, PAFAH1B1, CELSR1, RASD2, LATS1, PSMD6, LYN, ANK1, CANX, TP73, ATP5MG, GIT1, PRKD1, IRF9, TRIM3, NAP1L5, NFYC, YY1, TLE1, NTRK2, DVL2, KCNA5, ACTN1, HLA-B, KCTD10, APC, OLA1, OSBPL10, POLR1C, PSMC4, CBX1, PNMA2, MITF, PPP1CA, CAPN1, HIVEP1, ASF1A, CTBP2, TRIP6, RARS2, DLGAP4, SFPQ, SNCA, FOXK1, WASF1, CHAF1A, SMARCC2, AGA, KIR2DL5A, GCLM, NEFM, PDLIM5, LGALS3, NUMBL, P4HB, BAG2, PKM, ACO1, CLTA, LMNB1, APOL5, ZNF512B, KCNAB2, SLC9A3, GOT2, HOMER3, BRD7, CBX7, TCAP, MRPS25, PPP2CA, IRF1, IGF1R, RASGRF1, PDCD1, TIAM2, SRP19, ING1, GCFC2, RCN1, DCLK1, FYN, AIMP2, HDAC6, DNAJC3, SIRPA, ARHGEF1, DTX1, CRYAA, HDAC1, ENO1, EPHB2, PRKAR2A, YWHAB, MYO1A, CSTA, IST1, HSP90AA1, AXL, WDR48, TAF9, HSPA5, JAM3, RRM2, PTEN, EXOC3, PHC1, ORM1, BAD, ZMAT2, CASP1, MYOM2, EGLN1, PCDHA9, PAG1, COL1A1, MYOM1, MYO1D, CCNK, TTF1, HSF1, PCGF2, SLC9A4, CDAN1, COPG1, IGF2BP1, RCN2, PRPF8, PAX7, TBP, TUBA8, SINHCAF, MYH9, PBX2, LBR, GRIN2B, PLEKHO1, NDUFA6, TERT, ZAP70, SPTAN1, MAPK8, PCYT1B, LRRK2, KPNA1, RHOB, UBE2H, ABLIM2, MMP17, PDLIM3, FLNA, CCT6A, VDAC1, CASP3, BCL2L12, RPS29, G3BP1, RPL37, PHYH, PRRC2A, ITGB4, MID2, ST6GALNAC6, TBC1D17, TTC3, SAP30, ZHX2, MED30, UNC5CL, PSMA4, GZMB, CDKN2A, KRAS, IKBKB, RIPK2, CEBPE, SGCD, LDOC1, GTF2E1, SLC9A1, TRAF6, BATF2, GABRA2, ABI2, ZNF148, RPL23A, AMBP, MYO18A, ZSWIM8, SERPINE1, STARD13, PAN3, PPP1R15A, RAE1, ZC3H10, PCDHA10, ABCD3, PHF8, IPO11, RPL38, VPS4A, CCAR2, RPS7, PXN, DHX15, NECTIN3, KRT18, BICRA, MTHFD1L, PPP2R1B, ASAP1, NLK, RBX1, PHF1, IGSF21, CCNC, SUFU, NARF, DLGAP1, NSMF, INPP5K, GTF2B, CHD4, TBC1D5, ALB, SLC4A8, ATG4A, TUBA1B, EXTL3, TUBGCP4, MYOZ2, HESX1, PML, IRF8, NPM1, EDN2, EZR, MRPL43, ITGB5, SMAD4, TMPO, FRS2, HSPA9, WASHC3, PQBP1, BCR, UBE2M, FLII, AGPAT4, SP1, SIGLEC11, RO60, ERICH3, CBX6, GAPDH, KIF3A, MRPS14, SGMS1, PHGDH, PTPRF, DNAJB1, FTSJ3, GNAQ, BAIAP2, DFFB, F7, TRIM63, PARP10, CRYGC, EPB41, GOLGA2, CAVIN1, HIPK2, HOMER1, MBP, SKP2, HDAC10, KAT2A, CLEC4F, CDC27, UIMC1, NUMB, PABPC4, PLCG2, TNK2, SLC4A1, KAT6A, ZBTB16, LAMB2, PDZK1, VPS41, ITGAE, CFAP91, EIF1B, LIN7A, DMPK, RGS7, CAMK2D, DOK1, ARHGEF6, ATP2A2, SPCS2, ABLIM1, ELF1, HOMER2, RALYL, USP9X, IFNGR1, PRLR, PTPN21, MCC, ZBED1, NAP1L1, PRKCE, SETDB1, PIK3R1, ARID4B, AVIL, JUND, CEP44, SRCIN1, GRK2, UBB, FN1, BEND2, KDM4B, PEPD, APLP2, HOOK3, NUDT21, MAD2L1BP, SEL1L, ARPC2, SMC3, CSF2RB, PRKCI, KCNN2, SMARCA4, BZW1, TADA2A, DHX37, HSPBP1, NSD2, CTTN, GRB2, MAGED2, XPO4, MSMO1, ABCA1, MME, MAPK3, CD2BP2, UPF3B, CSN3, UBTF, KLF5, KRT5, NFKB2, SMARCB1, FASLG, UBE2O, SNX7, SMAD3, JAK1, BRF2, MAP3K8, RELB, MED22, CDC23, ATG4B, GRIK5, CAMK2G, PPID, SRPRB, PSMB1, EEF1D, SF3B3, AMY1A, KRT14, UBXN1, CASQ2, PINK1, LEPR, HNF1A, KCNJ2, HEXA, XRCC6, SH3KBP1, ZMYND19, LUC7L2, ACACA, TIAM1, USP37, RAVER1, RAG1, CSF3R, PFDN6, ASAP2, TRIM68, ANTKMT, FSTL1, CAB39, PTPN1, PHLDA3, SMAD2, SIAH1, PTPN11, TP63, TRIM27, KISS1, CKS1B, PSMA3, AKT1, SMAD7, HSPA1A, NR5A2, PRKCA, LONP2, FURIN, ELP5, TSC22D1, TANK, ZMIZ1, CCDC90B, ETS1, BAK1, TNIP2, GPATCH8, UBR5, GAB1, HCFC1, FTL, NEK6, DDX3X, BORCS5, DCD, PHACTR2, DST, DOK2, PGR, ATG3, ANP32A, SREBF2, CBLL1, SNRPD2, CCNT1, USP6NL, POLR2A, A2M, SMARCAD1, FOXM1, SSX2IP, ARIH2, TRPV1, NMI, HSPH1, RAD51, RPL5, STRN3, STAT1, UFL1, CCNG1, LDB3, TOP1, ROS1, PRKAR1A, KLHL12, PPP2R2C, IPO4, EPHA2, ZCCHC13, SUCO, FGFBP1, SLC22A11, HSPA1B, ATAD2, PRKCD, APPL1, ARHGEF11, USP42, ZHX3, DGKH, SOCS3, SGCZ, CCT7, GNA13, GNL2, PGM1, DGKZ, PCDHA7, TLK2, RIPK3, CA9, DERL1, LCK, KCNIP3, VTN, POLD2, SUCLG2, NPHP3, ZC3H7B, ITIH1, IMMT, CPSF1, ACAN, VARS2, BANF1, SPRY2, MED4, SSRP1, STOM, ZW10, MAD1L1, TONSL, NDUFAF2, MRPL39, RYBP, IGF2BP2, UBE3C, CCT5, HADHA, NCOA1, HELLS, KIFC3, PIK3CG, SOD1, AHDC1, IKBKE, BCAN, KCNJ12, MYB, KIF1B, GPN1, HSPD1, PARD6G, ADAM9, PPP2R2B, BRD4, RAD54L2, PDS5B, HUWE1, MRAS, SNW1, ZNF408, CDK19, E2F3, SKAP2, NFKBIB, MED14, BBOX1, NBR1, TRIM23, INPP5D, PACSIN1, DCN, TLN1, BNIP3, SNRNP200, QRICH1, MEGF10, GRB7, POLR2B, MICAL1, HRAS, FLNB, MYCBP2, WRAP73, TRRAP, UBE2E1, RBP2, OAZ1, SLC4A3, TP53, USP20, PPP1R2, LIMK2, TM4SF1, DAZAP2, USP15, RNPS1, MAP1B, CTNND1, ITGB3, EIF1AY, TRIAP1, MAP3K4, UTRN, STRN, SMAP1, JPH1, KIF22, TUBGCP3, POLE4, BCAR1, ZNF609, CEBPA, CREBBP, MAP4K4, MAPK1, PPP2R1A, YWHAE, ABRAXAS2, CCDC92, HGS, IL3, CCDC47, RSU1, MMP2, GTF3A, ITGB3BP, CHORDC1, GLUD2, EMID1, ITGA6, STK17B, IDH3B, DIAPH3, SYBU, TNPO3, MPDZ, PTMA, COPB1, PPP4C, IFNAR1, HIF1A, GNAS, LAIR1, GABBR1, OPRD1, BOC, SLC25A5, MYOT, MED7, CD40, RIPK1, HNRNPR, TRIM39, MRPS9, HCK, DNMT3A, HNRNPF, CMYA5, PILRA, DES, ZNF276, KAT8, JUN, PHC2, SAP30BP, SSB, PCDHA8, DOK4, RPS3A, H3C14, PDS5A, SPI1, TAF5, MYO18B, LIN7C, FOXRED2, KIF5A, CBLC, BTAF1, PLD3, NUDT18, TRDN, RBBP4, CSRP2, ANG, DDX21, VCL, GCH1, MED29, NR3C1, LMNA, POLA2, CLTC, LYL1, ZFYVE9, CCT3, SETD2, CNOT3, ACTN2, NET1, SYNC, KLHL8, RRAS, MRPL38, HEATR3, JMY, FASTKD2, PNN, DHX57, MED31, MAP4K5, PTTG1, CDK8, MAFF, H2AZ1, TPR, ATR, ATF3, CSNK2A1, RPS6KB1, SPOCK1, DDR1, UBE2E3, SUPT6H, RPS9, NFYB, ARID4A, AIFM1, ZBTB32, FLT3, MAP1A, MSX1, STX1A, PPP1R3B, PSTPIP1, PRKACA, MYO7A, IQGAP2, CDC5L, DNAJA3, MYBBP1A, RPL27A, PPFIBP2, CTNNB1, SRGN, TOLLIP, PSMB5, MAP3K7, USP22, IGBP1, ANAPC1, USP2, CDK9, NOC2L, MATN2, MAP2K1, PKD2, HAX1, FBL, NOL11, UBE2G2, CEBPZ, CCL7, BGN, SNX9, RIF1, MEPCE, GRAP2, NRIP1, HOOK1, MATR3, CRKL, TBCA, ZYX, CCDC88B, GTF3C1, SMG1, MED25, SLAMF6, SARAF, TAL1, MAD2L2, PLA2G4A, FANCA, NDUFV2, DLX4, CHEK1, PHPT1, POLR2H, KBTBD7, CTPS1, SSR3, DNAJB11, KDM5C, BMI1, MOV10, NCAPD3, PDE9A, RBFOX2, NEK9, KRT19, INO80, HABP4, AFF2, LIFR, IARS1, CEP135, C1QBP, H3C1, GAD1, ASH2L, CAD, ECT2, FOXK2, ERBB4, NHERF1, CXCR4, TCP1, RET, TFAP2A, RBPMS, FAM135B, R3HDM2, GCC1, CIDEB, BICD2, KMT2C, MED12, MYO5A, SUMO4, AR, PTPRM, GLUL, SNRNP70, APAF1, TOMM22, RNF11, EPPK1, GOLGB1, CDIN1, EXOC4, PALS1, FUBP1, NHERF4, SERBP1, TEC, CSNK1E, CSNK1D, RNF168, ITGB7, CSMD2, VSNL1, NUP93, RBFOX1, ABI1, MED20, WDR45, MPZL1, ILK, DNAJA1, PIP5K1B, FXR2, CPNE6, CHD5, MDN1, SRP14, KRT1, KEAP1, RNF10, RACK1, ACTC1, ARHGEF2, MPIG6B, RPL26, RPA1, TRIM32, SFN, FAM193B, NKX2-1, OS9, EGLN3, ATG7, METTL13, SF3A3, POLR2K, NOS2, UBE2U, FGFR3, ARRB2, DYNC1H1, RAN, TSG101, CTLA4, KIR2DL3, ZNF335, PSPH, GIPC1, TENT5A, STAB2, GSK3B, RAPGEF4, SOS2, PNMA1, FCGR2C, BHLHE40, POLR2G, BTRC, ACTG1, UBE2Q2, ATP6V1B1, SYNE1, SIRT2, PCDHA1, UTP14A, SQSTM1, TLK1, TXN, NOL9, KAT2B, DNAJB6, HSPB2, COPG2, WASL, CHD3, KARS1, NOP56, REL, CHEK2, RPS6KA2, YY1AP1, MED1, MSTN, UBQLN4, CPSF7, KPNA5, FANCC, SUDS3, GEMIN7, CSNK2B, NR2F2, MRPS10, GRIN2D, DCLRE1A, PLEKHA7, JAKMIP1, DHRS7B, POLE2, ZNF76, PMVK, ERG28, TUBA1C, MED21, DOCK3, RING1, IPO9, CIAO1, DAB1, RPL31, MRPS24, MTERF4, DOCK1, BAG3, TUBA4A, ALDOB, SETD1A, CDH11, SLC8A1, IGFBP3, GDF9, HNRNPK, CENPB, CHD8, MINK1, ELOC, RNF31, RAB8A, PUM1, APOB, SYN1, STK3, LILRB4, EVPL, ELOB, KCNA4, SHANK3, RNF2, NRAS, ZNF133, PARP1, CUL4A, MAP3K3, TDP1, CDC42, TGFBR1, TMEM33, MACF1, SEC61B, MCM5, PSAP, CASP6, E2F1, UTP15, CEP250, SMARCA2, USP25, RAPGEF1, DUSP15, MED13, NIN, AIRE, KLF11, DYSF, SMC1A, NFRKB, EEF1G, PRKCG, TMEM11, CIC, TAF1, CENPN, CEBPB, RAF1, CS, NCAPG2, ZNF121, RAB5IF, TRIM37, KDM6A, DLG4, BCAP31, PZP, CKM, ABAT, TRPV4, TBK1, MRPS7, CDK5RAP2, COL6A3, IL6ST, POMP, MRPS34, CDK6, CRK, PRDM1, COL17A1, ATG5, SERP1, RAD1, IRS2, MAP3K14, MYBPH, PIM1, RHOXF2, DLGAP3, FANCD2, ITGB1, NTRK1, SUMO3, ATG16L1, RPS3, UBE2D3, PREPL, DPM1, MS4A2, GADD45G, NOA1, NCF1, MBD1, SYNGAP1, HADHB, RFC4, DNAJB5, DNM2, NDUFA12, XIRP2, PABPC1, TOR1A, AFAP1, PSEN1, MLF1, RGS2, PTK2B, CYCS, JAK2, SMURF1, ATXN2L, DDX24, MAPK7, GRIN1, KRT2, DTNBP1, POLR2L, NR3C2, TOX4, PTK2, UBE2J2, CHUK, TEK, CD93, ARHGEF9, CAND2, PIAS1, SMC4, MED24, KLK3, KRT20, PTPN4, TAF1B, COPB2, GRM5, MED17, UBE2D1, RBBP5, DGKD, CFLAR, SMURF2, RFLNB, SLC9A6, MAST2, DEGS1, DDX46, NDRG1, RSF1, ANKRD28, PHF12, TFF1, OGN, MED9, SPEN, GRM8, RASSF5, CEP350, ACTA1, SELE, UBE2A, FKBP3, C1orf52, STK11, MYL1, GCA, BRAF, MYC, GJA1, CSE1L, HDAC4, FBXW7, NCOR1, SAAL1, HSPA8, ISG20L2, PRPF6, KIFAP3, EPB41L3, PRICKLE3, TMEM160, YWHAQ, TFB2M, MRPS5, AP3D1, PPP2CB, HAPLN1, KLRC1, ZEB1, STK36, PFDN2, UQCRQ, PCBP1, OGA, PLG, SNCB, MYOC, PLS1, DAAM2, EXOC1, AKAP1, ZFP36, CRYBA1, UBE2I, AGO4, PKP4, KCNA10, EIF6, UBE2V1, SLC2A4, CD101, PTPN12, ZNF239, CLINT1, RCHY1, NPHP1, CMC1, ACTN3, TNFRSF1B, SMAD1, SPAG9, ANAPC7, FAM120A, PFDN5, BRCA1, C1QTNF9, THAP1, SLC3A2, DLG1, MKLN1, SAP130, ACTL6A, ICA1, BRMS1L, CTNND2, MXI1, RFC1, VEZT, NEB, IL1B
